Paper: PMC12563313
Source: Rummagene, which extracts columns of genes from supplementary tables. Genes are given as human symbols even where the study used another organism, and not in the table's order.

Column: ijms-26-10035.nxml-Table_2-mRNA
Genes (5): BIRC3, CXCL2, MAP3K7, TNFAIP3, XIAP

Column: ijms-26-10035.nxml-Table_4-mRNA
Genes (8): ACTB, BCL2L1, BIRC2, BIRC3, CXCL2, MAP3K7, TNFAIP3, XIAP
